Paper: PMC9109261
Source: Rummagene, which extracts columns of genes from supplementary tables. Genes are given as human symbols even where the study used another organism, and not in the table's order.

Column: v1.xml-Table_2-Genes
Genes (9): BRCA1, BRCA2, CDH1, CHEK2, NF1, PTEN, RAD51C, RAD51D, TP53
